Paper: PMC11617723 (part 1 of 2)
Source: Rummagene, which extracts columns of genes from supplementary tables. Genes are given as human symbols even where the study used another organism, and not in the table's order.

Column: main.nxml-Table_3-Gene_names
Genes (24): COL5A1, COL6A1, CPVL, CTSB, CTSC, EFEMP1, FBLN1, FBN1, FSTL1, GLA, HEXA, HSPA13, LGMN, MAN2B2, NRXN1, NUCB1, NUCB2, PCDH20, PCOLCE, PDIA3, PDIA4, PLS3, RCN1, SERPINF1

Column: mmc1.xlsx-1_Secretome-Unnamed_1
Genes (1608): AAMP, AAR2, AARS1, AASDHPPT, ABHD10, ABHD14A, ABHD14B, ACAN, ACAT2, ACE, ACIN1, ACLY, ACO1, ACOT7, ACP6, ACTB, ACTG1, ACTL6A, ACTN1, ACTN4, ACTR1A, ACTR2, ACTR3, ACY1, ADA, ADAM10, ADAM15, ADAM17, ADAM22, ADAM23, ADAM9, ADAMTS1, ADAMTS8, ADD1, ADGRB3, ADGRG6, ADGRL1, ADGRL2, ADH5, ADI1, ADK, ADPGK, ADPRS, ADSL, ADSS2, AFDN, AGL, AGRN, AHCY, AHSA1, AIFM1, AIMP1, AIMP2, AIP, AK2, AKAP12, AKR1A1, AKR1B1, ALCAM, ALDH18A1, ALDH1A2, ALDH9A1, ALDOA, ALDOC, AMPD2, ANGPTL3, ANP32A, ANP32B, ANP32E, ANTXR1, ANXA11, ANXA5, ANXA6, AP1B1, AP1G1, AP1M1, AP2A2, AP2B1, AP2M1, APEH, APEX1, API5, APIP, APLP2, APOB, APOC3, APOD, APOE, APOM, APP, APRT, ARCN1, ARHGDIA, ARIH1, ARPC1A, ARPC1B, ARPC2, ARPC3, ARPC4, ARRDC1, ART4, ASAH1, ASNS, ASRGL1, ASS1, ATF6B, ATIC, ATP1A1, ATP5F1B, ATP5F1D, ATP6AP1, ATP6AP2, ATP6V1A, ATP6V1B2, ATP6V1E1, ATP6V1G1, ATRN, ATXN10, AZGP1, B2M, B3GALNT2, B3GALT6, B3GAT3, B3GNT2, B4GALNT3, B4GALT1, B4GALT2, B4GALT3, B4GAT1, BAG2, BANF1, BASP1, BAZ1B, BCAM, BCAT1, BCCIP, BCHE, BKGD, BLMH, BLVRA, BLVRB, BMP1, BOC, BPNT1, BRCC3, BROX, BSG, BTD, BTF3, BTF3L4, BUB3, BZW2, C1QBP, C1R, C3, C5orf22, CA11, CA12, CA2, CA8, CAB39, CACHD1, CACNA2D1, CACYBP, CAD, CADM1, CADM4, CALR, CALU, CAND1, CANT1, CANX, CAP1, CAPN2, CAPZA1, CAPZB, CARS1, CASK, CASP3, CAT, CBR1, CBS, CBX1, CBX3, CCAR2, CCDC126, CCDC25, CCDC43, CCN1, CCN3, CCT2, CCT3, CCT4, CCT5, CCT6A, CCT7, CCT8, CD109, CD276, CD2AP, CD44, CD46, CD55, CD59, CD63, CD81, CD9, CDC37, CDC42, CDH13, CDH2, CDH20, CDH5, CDH6, CDH7, CDHR1, CDKN2A, CDON, CDV3, CELSR1, CELSR2, CEP164, CEP43, CEP55, CFDP1, CFI, CFL1, CFL2, CHCHD4, CHD4, CHID1, CHMP4B, CHORDC1, CHPF, CHRD, CHRDL1, CHST10, CHST11, CHST12, CHST14, CHST3, CHSY1, CHSY3, CIAO1, CIAPIN1, CILP2, CKAP5, CKB, CKMT1A, CLEC11A, CLIC1, CLIC4, CLN5, CLNS1A, CLSTN1, CLSTN2, CLSTN3, CLTC, CLU, CLUH, CMBL, CMPK1, CNBP, CNDP2, CNPY2, CNTN1, COCH, COL12A1, COL14A1, COL18A1, COL1A1, COL1A2, COL21A1, COL2A1, COL4A1, COL4A2, COL5A1, COL6A1, COL6A2, COL6A3, COLEC12, COLGALT1, COMP, COPA, COPB1, COPB2, COPE, COPG1, COPS2, COPS3, COPS4, COPS5, COPS6, COPS7B, COPS8, COPZ1, CORO1B, CORO1C, COTL1, CPD, CPE, CPNE1, CPNE3, CPNE8, CPOX, CPPED1, CPSF1, CPSF6, CPVL, CPXM1, CR2, CRABP2, CREG1, CRIM1, CRISPLD1, CRK, CRKL, CRTAC1, CRTAP, CRYZ, CS, CSE1L, CSF1, CSK, CSKMT, CSNK2B, CSPG4, CSTB, CSTF1, CSTF2, CSTF3, CTBS, CTH, CTHRC1, CTNNBL1, CTPS1, CTSB, CTSC, CTSD, CTSH, CTSL, CTSV, CUL1, CUL2, CUL3, CUL4B, CUTA, CUTC, CXCL16, CYCS, CYRIB, CZIB, DAG1, DARS1, DBN1, DBNL, DCBLD1, DCBLD2, DCPH1, DCPS, DCTN1, DCTN2, DCTPP1, DCUN1D1, DCXR, DDAH1, DDB1, DDB2, DDI2, DDX1, DDX17, DDX21, DDX39A, DDX39B, DDX6, DEK, DENR, DFFA, DHX15, DHX9, DIABLO, DIAPH1, DIP2B, DIS3, DKC1, DLD, DLG1, DLK2, DLL1, DNAJA1, DNAJA2, DNAJB11, DNAJC10, DNAJC3, DNAJC8, DNAJC9, DNASE2, DNM1L, DNMT1, DNPEP, DNPH1, DPP3, DPY30, DPYS, DPYSL2, DPYSL3, DPYSL5, DR1, DRAP1, DRG1, DSC2, DSC3, DSG2, DTD1, DUT, DYNC1H1, DYNC1I2, ECE1, ECH1, ECI1, ECPAS, EDA, EEF1A2, EEF1B2, EEF1D, EEF1G, EEF2, EFEMP1, EFEMP2, EFNA5, EFNB1, EFNB2, EFTUD2, EGFL7, EGFLAM, EIF1AD, EIF2B1, EIF2S1, EIF2S2, EIF3A, EIF3B, EIF3D, EIF3E, EIF3F, EIF3G, EIF3H, EIF3I, EIF3J, EIF3K, EIF3L, EIF3M, EIF4A1, EIF4A2, EIF4A3, EIF4B, EIF4E, EIF4G1, EIF5, EIF5B, EIF6, ELOB, ELOC, EMILIN2, EMILIN3, EML2, ENO1, ENO2, ENOPH1, ENPP1, ENPP2, ENTPD6, EPB41, EPB41L2, EPDR1, EPHA4, EPHA5, EPHA6, EPHA7, EPHB2, EPHB4, EPRS1, EPS15, ERBB4, ERH, ERO1A, ERP29, ERP44, ERVMER34-1, ESD, ETF1, EVC2, EXOSC2, EXOSC7, EXOSC9, EXT1, EXT2, EXTL2, EXTL3, EZR, F10, F9, FABP5, FAF1, FAH, FAM20B, FAM3C, FAM50A, FARSB, FAS, FASN, FAT1, FBLN1, FBLN5, FBN1, FBN2, FDPS, FEN1, FERMT2, FGFR1, FGFR4, FGG, FH, FHIT, FHL1, FJX1, FKBP10, FKBP14, FKBP3, FKBP4, FKBP9, FKRP, FLNA, FLNB, FLNC, FMOD, FN1, FNDC1, FRAS1, FREM2, FSCN1, FSD1, FSTL1, FSTL3, FSTL4, FTO, FUCA1, FUCA2, FURIN, G3BP1, G3BP2, G6PD, GAA, GAL, GALM, GALNS, GALNT1, GALNT10, GALNT12, GALNT13, GALNT14, GALNT16, GALNT18, GALNT2, GALNT4, GALNT6, GALNT7, GANAB, GAP43, GAPDH, GARS1, GART, GAS1, GAS6, GASK1A, GBA1, GBE1, GCLC, GCNT1, GDI1, GDI2, GET3, GFPT1, GFUS, GGCT, GGH, GINS2, GINS3, GINS4, GLA, GLB1, GLCE, GLG1, GLMN, GLO1, GLOD4, GLRX3, GLUL, GM2A, GMPR2, GMPS, GNAS, GNB1, GNPDA1, GNPDA2, GNPNAT1, GNPTG, GNS, GOLIM4, GOLM1, GOLM2, GOT1, GOT2, GPC1, GPC3, GPC4, GPC6, GPHN, GPI, GPS1, GRB2, GRN, GRPEL1, GRSF1, GRWD1, GSN, GSPT1, GSR, GSS, GSTM2, GSTM3, GSTO1, GSTP1, GTF2I, GXYLT1, H1-0, H1-1, H1-10, H1-2, H1-4, H3-3A, H3-7, H3C15, H4C1, HABP2, HACD3, HADH, HAGH, HAPLN3, HARS1, HAT1, HCFC1, HDAC2, HDDC2, HDDC3, HDGF, HDGFL2, HDHD2, HEBP2, HEXA, HEXB, HGFAC, HHIP, HIBADH, HINT1, HK1, HLA-A, HLA-C, HMBS, HMCN1, HMGB2, HMGB3, HMGCS1, HMGN5, HNRNPA2B1, HNRNPAB, HNRNPD, HNRNPF, HNRNPK, HNRNPL, HNRNPR, HNRNPU, HNRNPUL2, HPD, HPRT1, HS6ST1, HS6ST2, HSBP1, HSP90AA1, HSP90AB1, HSP90B1, HSPA13, HSPA4, HSPA4L, HSPA5, HSPA8, HSPA9, HSPBP1, HSPD1, HSPE1, HSPG2, HSPH1, HTATSF1, HTRA1, HTRA2, HUWE1, HYOU1, HYPK, IAH1, IARS1, ICAM5, IDE, IDH1, IDS, IFI30, IFNAR2, IGF2, IGF2R, IGFALS, IGFBP2, IGFBP4, IGFBP5, IGFBP7, IGSF3, IGSF8, IL1RAP, IL6R, ILF2, ILF3, ILKAP, IMMT, IMPA1, IMPDH2, IPO11, IPO4, IPO5, IPO7, IPO9, IQGAP1, IRGQ, ISOC1, IST1, ISYNA1, ITGA4, ITGB1, ITM2B, JAM3, JUP, KARS1, KCTD12, KHDRBS1, KHSRP, KIF23, KIF5B, KITLG, KPNA2, KPNA3, KPNA4, KPNB1, KPRP, KRT1, KRT18, KTN1, KYAT1, KYAT3, LACTB2, LAMA1, LAMA2, LAMA3, LAMA4, LAMA5, LAMB1, LAMB2, LAMC1, LAMP1, LAMP2, LAP3, LARS1, LCN15, LDHA, LDHB, LDLR, LGALS3BP, LGI2, LGMN, LIN7C, LINGO1, LIPA, LMAN1, LMAN2, LMNA, LMNB1, LMNB2, LOC400499, LOXL2, LRP1, LRP11, LRP2, LRP6, LRP8, LRRC17, LRRC40, LRRC47, LRRC4B, LRRFIP1, LSM1, LSM2, LSM4, LSM6, LSM8, LSR, LTA4H, LTBP1, LTBP3, LTBP4, LUC7L, LUC7L2, LUC7L3, LUM, LYPLA1, LZTFL1, MACROH2A1, MACROH2A2, MAD2L1, MAN1A1, MAN1A2, MAN1B1, MAN1C1, MAN2A1, MAN2A2, MAN2B1, MAN2B2, MANBA, MANEA, MANEAL, MAP1B, MAP2K1, MAP4, MAPK1, MAPRE1, MARCKS, MARCKSL1, MARS1, MAT2A, MAT2B, MATN2, MATN3, MATR3, MAU2, MBTPS1, MCAM, MCFD2, MCM2, MCM3, MCM4, MCM6, MCMBP, MCTS1, MDH1, MDH2, MDK, ME1, MEGF8, MELTF, MERTK, MESD, MET, METAP2, MFAP2, MFGE8, MGAT1, MGAT2, MGAT4B, MGAT5, MIA3, MIF, MINPP1, MLEC, MMP2, MOXD1, MPI, MRC2, MRI1, MRPL12, MRTO4, MSN, MTAP, MTHFD1, MTREX, MVB12A, MYBBP1A, MYCBP, MYG1, MYH10, MYH9, MYL6, NAA10, NAA15, NAA20, NAA25, NACA, NAE1, NAGA, NAGK, NAGLU, NAMPT, NANS, NAP1L1, NAP1L4, NAPA, NARS1, NASP, NAXE, NBEA, NCAM1, NCAPH2, NCBP1, NCKAP1, NCR3LG1, NDNF, NDRG1, NDST1, NECTIN1, NECTIN2, NEFM, NELL1, NELL2, NEO1, NEU1, NGFR, NHERF1, NIBAN2, NICOL1, NID1, NID2, NIF3L1, NIT1, NIT2, NLE1, NLGN1, NLN, NME1, NMT1, NOLC1, NONO, NOTCH1, NOTCH2, NOTCH3, NPC2, NPEPPS, NPM1, NPM3, NPTX1, NPTX2, NPTXR, NRCAM, NRDC, NRP1, NRP2, NRXN1, NSFL1C, NT5C, NT5C2, NT5DC1, NUCB1, NUCB2, NUCKS1, NUCLEOLIN, NUDC, NUDT19, NUDT21, NUDT5, NUMA1, NUP37, NUP43, NUTF2, NXPE3, OAF, OGFOD1, OGFR, OGN, OLA1, OLFML2A, OSBP, OSGEP, OSMR, OTUB1, OXSR1, P3H1, P4HB, PA2G4, PABPC4, PAFAH1B1, PAFAH1B2, PAFAH1B3, PAICS, PAIP1, PAK1, PAK2, PAM, PAPLN, PARK7, PARP1, PARVB, PBDC1, PCBD1, PCBP1, PCBP2, PCDH10, PCDH17, PCDH20, PCDH7, PCDH9, PCDHGC3, PCMT1, PCNA, PCOLCE, PCOLCE2, PCSK1N, PCSK5, PCSK6, PDCD6, PDCD6IP, PDGFRL, PDIA3, PDIA4, PDIA6, PDXK, PDXP, PEBP1, PEF1, PEPD, PFAS, PFDN2, PFDN5, PFDN6, PFKP, PFN1, PGAM1, PGD, PGF, PGK1, PGLS, PGM1, PGM2, PGM2L1, PGM3, PGP, PGRMC1, PHGDH, PITHD1, PITPNA, PITPNB, PKM, PLA2G15, PLA2G7, PLAT, PLBD2, PLCB3, PLD3, PLEC, PLIN3, PLOD1, PLOD2, PLOD3, PLPBP, PLS1, PLS3, PLTP, PLXNA1, PLXNB2, PM20D2, PNN, PNP, PNPO, PODXL2, POFUT1, POGLUT2, POGLUT3, POLE3, POLR2C, POLR2E, POLR2G, POLR2H, POMGNT1, POMK, PPA1, PPA2, PPAT, PPIA, PPIB, PPIC, PPIE, PPIH, PPM1F, PPM1G, PPM1L, PPME1, PPP1CA, PPP1CB, PPP1R7, PPP2CA, PPP2R1A, PPP2R2A, PPP4R3A, PPP5C, PPP6C, PPT1, PPT2, PPWD1, PRCP, PRDX1, PRDX2, PRDX3, PRDX4, PRDX6, PREP, PRKAR2A, PRKCSH, PRKDC, PRMT1, PRMT5, PRNP, PROCR, PROS1, PRPF19, PRPF38B, PRPF4, PRPF40A, PRPF8, PRPSAP2, PRSS23, PRTG, PSAP, PSAT1, PSIP1, PSMA1, PSMA2, PSMA3, PSMA4, PSMA5, PSMA6, PSMA7, PSMB1, PSMB2, PSMB3, PSMB4, PSMB5, PSMB6, PSMB7, PSMC1, PSMC2, PSMC3, PSMC4, PSMC5, PSMC6, PSMD1, PSMD10, PSMD11, PSMD12, PSMD13, PSMD14, PSMD2, PSMD3, PSMD6, PSMD7, PSME1, PSME2, PSME3, PSMG1, PSPC1, PSPH, PTBP1, PTER, PTGES3, PTGFRN, PTGR1, PTK7, PTMA, PTMS, PTPA, PTPN11, PTPRD, PTPRF, PTPRG, PTPRJ, PTPRK, PTPRS, PTPRU, PTPRZ1, PTX3, PUDP, PUF60, PURA, PVR, PWP1, PXDN, PYGB, PYGL, QARS1, QDPR, QPCT, QPRT, QSOX1, QSOX2, RAB10, RAB21, RAB7A, RAB8A, RABGGTA, RABL6, RACK1, RAD21, RAD23A, RAD23B, RAN, RANBP1, RANBP3, RANGAP1, RANGRF, RAP1GDS1, RARS1, RAVER1, RBBP4, RBBP5, RBBP7, RBM25, RBM39, RBM8A, RBP4, RCC1, RCC2, RCN1, RCN2, RDX, RECK, REXO2, RFNG, RGN, RIDA, RMDN3, RNASET2, RNH1, RNPEP, RO60, ROBO1, ROR1, RPA1, RPA2, RPA3, RPE, RPIA, RPL10, RPL10A, RPL11, RPL12, RPL13, RPL15, RPL17, RPL18, RPL18A, RPL21, RPL22, RPL23, RPL27, RPL3, RPL30, RPL4, RPL5, RPL6, RPL7, RPL7A, RPL9, RPLP1, RPLP2, RPN2, RPRD1A, RPRD1B, RPS11, RPS12, RPS15A, RPS16, RPS18, RPS2, RPS20, RPS25, RPS3, RPS3A, RPS4X, RPS5, RPS6, RPS8, RPS9, RPUSD2, RRM2B, RSF1, RSU1, RTCB, RTN4RL2, RTRAF, RUVBL1, RUVBL2, RXYLT1, S100A1, S100A11, S100A12, S100A13, SAAL1, SAE1, SAFB, SARS1, SART3, SCG3, SCIN, SCLY, SCPEP1, SCRN1, SDC1, SDC2, SDC4, SDCBP, SDF4, SDK1, SDK2, SEC13, SEC22B, SEC23A, SEC23B, SELENBP1, SELENOF, SELENOP, SEMA3A, SEMA3C, SEMA3D, SEMA3E, SEMA3G, SEMA4B, SEMA4C, SEMA4D, SEMA7A, SEPHS1, SEPTIN11, SEPTIN2, SEPTIN7, SEPTIN9, SERBP1, SERPINB1, SERPINB6, SERPINC1, SERPINE2, SERPINF1, SERPING1, SERPINH1, SERPINI1, SEZ6L2, SF1, SF3A1, SF3A2, SF3A3, SF3B1, SF3B2, SF3B3, SF3B4, SF3B5, SFPQ, SFRP1, SGCE, SGTA, SIAE, SIL1, SKIC8, SKP1, SLC16A1, SLC1A5, SLC38A10, SLC39A10, SLC3A2, SLC44A1, SLIT2, SLITRK5, SLK, SMARCA5, SMARCC1, SMARCE1, SMC1A, SMC3, SMC4, SMOC1, SMPDL3A, SMPDL3B, SMS, SMU1, SND1, SNRNP200, SNRNP70, SNRPD1, SNRPD2, SNRPD3, SNRPF, SNX2, SOD1, SOD2, SORD, SORL1, SORT1, SOX17, SPAG9, SPARC, SPARCL1, SPINT1, SPOCK1, SPOCK3, SPON1, SPRING1, SPTAN1, SPTBN1, SRM, SRP14, SRPX, SRRM2, SRRT, SRSF1, SSB, SSBP1, SSRP1, ST3GAL1, ST3GAL4, ST3GAL6, ST6GAL1, STAG2, STC1, STC2, STIP1, STMN1, STRAP, STRBP, STRN, SUCO, SUGT1, SULF2, SUMF2, SUPT16H, SUSD5, SVEP1, SWAP70, SYNCRIP, TACC3, TAGLN2, TALDO1, TARDBP, TARS1, TBCA, TBCB, TCEA1, TCN2, TCOF1, TCP1, TFG, TFPI, TFRC, TGFB1, TGFBI, TGFBR3, TGOLN2, THBS1, THBS2, THBS4, THOC2, THOP1, THRAP3, THUMPD1, TIGAR, TIMM13, TIMP1, TIMP2, TIPRL, TKFC, TKT, TLN1, TMEM132A, TMEM25, TMPO, TNC, TNFRSF21, TNPO1, TNPO3, TOLLIP, TOM1L1, TOP1, TOP2A, TOR1AIP1, TOR1AIP2, TOR1B, TP53I3, TPD52L2, TPI1, TPM3, TPM4, TPP1, TPP2, TPR, TPST1, TPT1, TRAP1, TRAPPC3, TRIM28, TRIP10, TSG101, TSN, TSNAX, TSPAN6, TTLL12, TTN, TTYH3, TUBA1B, TUBA1C, TUBA4A, TUBB, TUBB4B, TUBB8, TWF1, TWF2, TWSG1, TXLNA, TXN, TXNDC12, TXNDC16, TXNDC17, TXNDC5, TXNL1, TXNRD1, TYRO3, U2AF2, U2SURP, UAP1, UBA1, UBA2, UBA3, UBE2I, UBE2K, UBE2N, UBE2O, UBQLN1, UBR7, UBXN7, UCHL1, UCHL3, UGGT1, UGP2, ULBP3, UNC45A, UNC5C, UROD, USO1, USP14, USP15, USP39, USP5, USP7, USP9X, UXS1, VARS1, VASN, VAT1, VBP1, VCAM1, VCAN, VCL, VCP, VIM, VNN1, VNN2, VPS26A, VPS28, VPS29, VPS35, VPS37B, VPS4A, VTA1, VTN, VWA1, WARS1, WDR1, WDR12, WDR5, WDR77, WDR82, WFDC2, WIF1, XPNPEP1, XPO1, XPO5, XPO7, XPOT, XRCC5, XRCC6, XRN2, XXYLT1, XYLT2, YARS1, YBX1, YIPF3, YWHAB, YWHAE, YWHAG, YWHAH, YWHAQ, YWHAZ, ZNF428

Column: mmc1.xlsx-3_Secretome_peptides-Gene_names
Genes (2308): A2M, AAMP, AAR2, AARS1, AASDHPPT, ABCB9, ABCE1, ABCF1, ABCF2, ABHD10, ABHD14A, ABHD14B, ABI1, ABRACL, ACAN, ACAP1, ACAT2, ACBD3, ACE, ACIN1, ACLY, ACO1, ACOT7, ACP1, ACP6, ACTB, ACTBL2, ACTG1, ACTL6A, ACTN1, ACTN4, ACTR1A, ACTR1B, ACTR2, ACTR3, ACY1, ADA, ADAM10, ADAM15, ADAM17, ADAM22, ADAM23, ADAM9, ADAMTS1, ADAMTS13, ADAMTS17, ADAMTS19, ADAMTS3, ADAMTS7, ADAMTS8, ADAR, ADD1, ADD3, ADGRB2, ADGRB3, ADGRG6, ADGRL1, ADGRL2, ADH5, ADI1, ADISSP, ADK, ADPGK, ADPRS, ADSL, ADSS2, AFDN, AGA, AGL, AGO1, AGRN, AHCY, AHSA1, AIFM1, AIG1, AIMP1, AIMP2, AIP, AK2, AKAP12, AKAP8L, AKR1A1, AKR1B1, AKT3, ALAD, ALCAM, ALDH18A1, ALDH1A2, ALDH7A1, ALDH9A1, ALDOA, ALDOB, ALDOC, AMPD2, ANGPTL3, ANP32A, ANP32B, ANP32E, ANTXR1, ANXA11, ANXA2, ANXA5, ANXA6, AOC1, AOC3, AP1B1, AP1G1, AP1M1, AP2A1, AP2A2, AP2B1, AP2M1, APEH, APEX1, API5, APIP, APLP2, APMAP, APOB, APOC1, APOC3, APOD, APOE, APOM, APP, APPL1, APRT, ARCN1, ARF1, ARF4, ARHGAP1, ARHGDIA, ARIH1, ARIH2, ARL2BP, ARPC1A, ARPC1B, ARPC2, ARPC3, ARPC4, ARPC5L, ARRDC1, ARSG, ARSK, ART4, ASAH1, ASF1A, ASH2L, ASNS, ASPH, ASRGL1, ASS1, ATF6B, ATG3, ATG4B, ATIC, ATP1A1, ATP1B3, ATP5F1A, ATP5F1B, ATP5F1D, ATP6AP1, ATP6AP2, ATP6V1A, ATP6V1B2, ATP6V1C1, ATP6V1E1, ATP6V1G1, ATRN, ATXN10, AZGP1, B2M, B3GALNT1, B3GALNT2, B3GALT6, B3GAT3, B3GNT2, B3GNT5, B4GALNT3, B4GALT1, B4GALT2, B4GALT3, B4GALT4, B4GALT5, B4GAT1, BABAM1, BAG2, BANF1, BASP1, BAZ1B, BCAM, BCAT1, BCCIP, BCHE, BCLAF1, BHMT, BID, BKGD, BLMH, BLOC1S2, BLVRA, BLVRB, BMP1, BOC, BOD1L1, BOLA2, BOP1, BPNT1, BPNT2, BRCC3, BRD2, BROX, BRWD3, BSG, BTD, BTF3, BTF3L4, BUB3, BZW1, BZW2, C1GALT1C1, C1QBP, C1QL1, C1QL4, C1R, C1RL, C1orf56, C3, C4A, C5orf22, C6, CA11, CA12, CA2, CA8, CAB39, CACHD1, CACNA2D1, CACNA2D4, CACYBP, CAD, CADM1, CADM4, CALCB, CALD1, CALML5, CALR, CALU, CAMK2D, CAND1, CANT1, CANX, CAP1, CAPN1, CAPN2, CAPNS1, CAPRIN1, CAPZA1, CAPZA2, CAPZB, CARHSP1, CARM1, CARS1, CASK, CASP3, CAST, CAT, CBR1, CBR3, CBS, CBX1, CBX3, CBX5, CCAR2, CCBE1, CCDC124, CCDC126, CCDC25, CCDC43, CCDC80, CCDC86, CCDC9B, CCN1, CCN3, CCNH, CCT2, CCT3, CCT4, CCT5, CCT6A, CCT7, CCT8, CD109, CD276, CD2AP, CD2BP2, CD44, CD46, CD55, CD58, CD59, CD63, CD81, CD9, CD99, CDC16, CDC37, CDC42, CDH11, CDH12, CDH13, CDH2, CDH20, CDH5, CDH6, CDH7, CDHR1, CDK1, CDK2, CDK4, CDK5RAP3, CDKN2A, CDON, CDV3, CELSR1, CELSR2, CEP164, CEP43, CEP55, CETN2, CFAP20, CFAP44, CFDP1, CFH, CFI, CFL1, CFL2, CHCHD4, CHD4, CHGA, CHGB, CHID1, CHMP3, CHMP4B, CHMP5, CHORDC1, CHPF, CHRD, CHRDL1, CHST10, CHST11, CHST12, CHST14, CHST15, CHST3, CHST6, CHSY1, CHSY3, CIAO1, CIAPIN1, CILP2, CKAP4, CKAP5, CKB, CKMT1A, CLEC11A, CLIC1, CLIC4, CLIP1, CLN5, CLNS1A, CLSTN1, CLSTN2, CLSTN3, CLTA, CLTB, CLTC, CLU, CLUH, CMAS, CMBL, CMPK1, CNBP, CNDP2, CNP, CNPY2, CNTFR, CNTN1, CNTNAP1, COCH, COL11A1, COL12A1, COL14A1, COL18A1, COL19A1, COL1A1, COL1A2, COL21A1, COL25A1, COL26A1, COL2A1, COL3A1, COL4A1, COL4A2, COL5A1, COL6A1, COL6A2, COL6A3, COLEC12, COLGALT1, COMP, COPA, COPB1, COPB2, COPE, COPG1, COPS2, COPS3, COPS4, COPS5, COPS6, COPS7A, COPS7B, COPS8, COPZ1, CORO1B, CORO1C, COTL1, CPD, CPE, CPNE1, CPNE3, CPNE8, CPOX, CPPED1, CPQ, CPSF1, CPSF2, CPSF3, CPSF6, CPVL, CPXM1, CR2, CRABP2, CREG1, CRELD2, CRIM1, CRISPLD1, CRK, CRKL, CRLF3, CROCC, CRTAC1, CRTAP, CRYZ, CS, CSDE1, CSE1L, CSF1, CSK, CSKMT, CSNK2B, CSPG4, CST3, CSTB, CSTF1, CSTF2, CSTF3, CTBS, CTH, CTHRC1, CTNNB1, CTNNBL1, CTPS1, CTSA, CTSB, CTSC, CTSD, CTSF, CTSH, CTSL, CTSV, CTTN, CUL1, CUL2, CUL3, CUL4A, CUL4B, CUTA, CUTC, CWC27, CXCL16, CYB5A, CYCS, CYFIP1, CYRIB, CYSTM1, CZIB, DAG1, DARS1, DBN1, DBNL, DBR1, DCAF7, DCBLD1, DCBLD2, DCK, DCPH1, DCPS, DCTN1, DCTN2, DCTPP1, DCUN1D1, DCXR, DDAH1, DDB1, DDB2, DDI2, DDRGK1, DDT, DDX1, DDX17, DDX21, DDX39A, DDX39B, DDX3X, DDX42, DDX6, DEK, DENR, DEPP1, DFFA, DHPS, DHX15, DHX38, DHX9, DIABLO, DIAPH1, DIP2B, DIPK1C, DIPK2A, DIS3, DKC1, DKK3, DLD, DLG1, DLK2, DLL1, DMBT1, DNAJA1, DNAJA2, DNAJB11, DNAJC10, DNAJC16, DNAJC3, DNAJC8, DNAJC9, DNASE2, DNM1L, DNM2, DNMT1, DNPEP, DNPH1, DOCK3, DOCK7, DPP3, DPY30, DPYS, DPYSL2, DPYSL3, DPYSL5, DR1, DRAP1, DRG1, DRG2, DSC2, DSC3, DSG2, DSP, DSTN, DTD1, DUT, DVL2, DYNC1H1, DYNC1I2, DYNC1LI1, ECE1, ECH1, ECHDC1, ECI1, ECPAS, EDA, EDA2R, EDC4, EEA1, EEF1A1, EEF1A2, EEF1B2, EEF1D, EEF1E1, EEF1G, EEF2, EFEMP1, EFEMP2, EFHD2, EFL1, EFNA1, EFNA3, EFNA5, EFNB1, EFNB2, EFTUD2, EGFL7, EGFLAM, EGFR, EIF1AD, EIF1AX, EIF2A, EIF2B1, EIF2B2, EIF2B3, EIF2B5, EIF2S1, EIF2S2, EIF2S3, EIF3A, EIF3B, EIF3D, EIF3E, EIF3F, EIF3G, EIF3H, EIF3I, EIF3J, EIF3K, EIF3L, EIF3M, EIF4A1, EIF4A2, EIF4A3, EIF4B, EIF4E, EIF4G1, EIF5, EIF5A, EIF5B, EIF6, ELAC2, ELOB, ELOC, EMILIN2, EMILIN3, EML2, EML4, ENAH, ENDOD1, ENO1, ENO2, ENOPH1, ENPP1, ENPP2, ENTPD6, EPB41, EPB41L2, EPB41L3, EPCAM, EPDR1, EPHA4, EPHA5, EPHA6, EPHA7, EPHB2, EPHB4, EPRS1, EPS15, EPS15L1, ERBB4, ERH, ERO1A, ERP29, ERP44, ERVMER34-1, ESD, ESYT1, ETF1, EVC2, EXOSC2, EXOSC4, EXOSC7, EXOSC9, EXT1, EXT2, EXTL2, EXTL3, EZR, F10, F11, F11R, F13A1, F2, F9, FABP5, FAF1, FAH, FAM169A, FAM20B, FAM20C, FAM234A, FAM234B, FAM3A, FAM3C, FAM50A, FAP, FARP1, FARSA, FARSB, FAS, FASN, FASTKD5, FAT1, FAT4, FBLN1, FBLN5, FBN1, FBN2, FBXO22, FDPS, FEN1, FERMT2, FERMT3, FGFR1, FGFR3, FGFR4, FGG, FH, FHIT, FHL1, FJX1, FKBP10, FKBP14, FKBP15, FKBP3, FKBP4, FKBP5, FKBP7, FKBP9, FKRP, FLNA, FLNB, FLNC, FLRT3, FLT4, FMOD, FN1, FNDC1, FNTA, FRAS1, FREM2, FSCN1, FSD1, FSIP2, FSTL1, FSTL3, FSTL4, FTO, FUCA1, FUCA2, FURIN, FUT8, FZD6, G3BP1, G3BP2, G6PD, GAA, GAL, GALK1, GALM, GALNS, GALNT1, GALNT10, GALNT12, GALNT13, GALNT14, GALNT16, GALNT18, GALNT2, GALNT3, GALNT4, GALNT6, GALNT7, GALT, GAN, GANAB, GAP43, GAPDH, GARS1, GART, GAS1, GAS6, GASK1A, GATD1, GBA1, GBE1, GCC1, GCHFR, GCLC, GCLM, GCN1, GCNT1, GCSH, GDF11, GDI1, GDI2, GEMIN5, GET3, GFPT1, GFUS, GGCT, GGH, GGPS1, GID8, GINS2, GINS3, GINS4, GJA1, GKAP1, GLA, GLB1, GLCE, GLG1, GLIPR2, GLMN, GLO1, GLOD4, GLRX3, GLT8D2, GLTP, GLUD1, GLUL, GM2A, GMFB, GMPR2, GMPS, GNA13, GNAI3, GNAS, GNB1, GNB2, GNB4, GNL1, GNPDA1, GNPDA2, GNPNAT1, GNPTG, GNS, GOLGB1, GOLIM4, GOLM1, GOLM2, GON7, GORASP2, GOT1, GOT2, GPC1, GPC3, GPC4, GPC6, GPHN, GPI, GPLD1, GPM6B, GPR180, GPS1, GPX3, GRB2, GRN, GRPEL1, GRSF1, GRWD1, GSN, GSPT1, GSPT2, GSR, GSS, GSTM2, GSTM3, GSTO1, GSTP1, GTF2A2, GTF2E1, GTF2F1, GTF2I, GTF3C6, GTPBP4, GXYLT1, GYG1, H1-0, H1-1, H1-10, H1-2, H1-3, H1-4, H2AC21, H3-3A, H3-7, H3C1, H3C15, H4C1, HABP2, HACD3, HADH, HAGH, HAPLN3, HARS1, HAT1, HCFC1, HDAC1, HDAC2, HDDC2, HDDC3, HDGF, HDGFL2, HDHD2, HEBP1, HEBP2, HERPUD1, HEXA, HEXB, HEXIM1, HGFAC, HHIP, HIBADH, HIKESHI, HINT1, HIRIP3, HK1, HLA-A, HLA-B, HLA-C, HLA-G, HMBS, HMCN1, HMGA1, HMGB1, HMGB2, HMGB3, HMGCS1, HMGN2, HMGN5, HNRNPA0, HNRNPA2B1, HNRNPAB, HNRNPC, HNRNPD, HNRNPF, HNRNPH1, HNRNPK, HNRNPL, HNRNPM, HNRNPR, HNRNPU, HNRNPUL2, HP1BP3, HPD, HPRT1, HS3ST3B1, HS6ST1, HS6ST2, HS6ST3, HSBP1, HSD17B4, HSP90AA1, HSP90AB1, HSP90B1, HSPA13, HSPA4, HSPA4L, HSPA5, HSPA8, HSPA9, HSPB1, HSPBP1, HSPD1, HSPE1, HSPG2, HSPH1, HTATSF1, HTRA1, HTRA2, HUWE1, HYI, HYOU1, HYPK, IAH1, IARS1, ICAM5, ICOSLG, IDE, IDH1, IDI1, IDS, IDUA, IFI30, IFNAR2, IFT25, IGF2, IGF2BP1, IGF2R, IGFALS, IGFBP2, IGFBP4, IGFBP5, IGFBP6, IGFBP7, IGLL5, IGSF3, IGSF8, IL1RAP, IL36R, IL6R, IL6ST, ILF2, ILF3, ILKAP, IMMT, IMPA1, IMPDH1, IMPDH2, INHBB, IPO11, IPO4, IPO5, IPO7, IPO9, IQGAP1, IRGQ, ISOC1, IST1, ISYNA1, ITGA4, ITGB1, ITGB6, ITIH5, ITM2B, JAG2, JAM3, JCHAIN, JPT1, JUP, KARS1, KATNAL2, KAZALD1, KCTD12, KDM1A, KHDRBS1, KHSRP, KIAA0586, KIF20B, KIF23, KIF5B, KIFBP, KIRREL1, KITLG, KLC1, KPLCE, KPNA1, KPNA2, KPNA3, KPNA4, KPNA6, KPNB1, KPRP, KRT1, KRT18, KTN1, KYAT1, KYAT3, L1CAM, LACTB2, LAMA1, LAMA2, LAMA3, LAMA4, LAMA5, LAMB1, LAMB2, LAMC1, LAMP1, LAMP2, LAMTOR2, LAMTOR5, LANCL1, LAP3, LARGE2, LARS1, LAYN, LCN15, LCP1, LDHA, LDHB, LDLR, LGALS3BP, LGALSL, LGI2, LGMN, LHPP, LIN7C, LINGO1, LIPA, LMAN1, LMAN2, LMNA, LMNB1, LMNB2, LOC400499, LOXL2, LOXL3, LPCAT1, LRATD2, LRG1, LRIG1, LRP1, LRP11, LRP2, LRP4, LRP6, LRP8, LRPAP1, LRRC17, LRRC40, LRRC47, LRRC4B, LRRFIP1, LSM1, LSM2, LSM4, LSM5, LSM6, LSM8, LSR, LTA4H, LTBP1, LTBP3, LTBP4, LUC7L, LUC7L2, LUC7L3, LUM, LXN, LY6E, LYN, LYPLA1, LYPLA2, LZIC, LZTFL1, MACF1, MACROH2A1, MACROH2A2, MAD2L1, MAGOH, MAN1A1, MAN1A2, MAN1B1, MAN1C1, MAN2A1, MAN2A2, MAN2B1, MAN2B2, MANBA, MANEA, MANEAL, MANF, MAP1B, MAP2K1, MAP4, MAPK1, MAPK15, MAPK1IP1L, MAPRE1, MAPRE2, MARCKS, MARCKSL1, MARS1, MASP1, MAT2A, MAT2B, MATN2, MATN3, MATR3, MAU2, MBD3, MBTPS1, MCAM, MCFD2, MCM2, MCM3, MCM4, MCM5, MCM6, MCM7, MCMBP, MCTS1, MDC1, MDH1, MDH2, MDK, ME1, ME2, MEGF10, MEGF8, MELTF, MERTK, MESD, MET, METAP2, METRNL, METTL9, MFAP2, MFGE8, MGAT1, MGAT2, MGAT4B, MGAT5, MIA3, MIEN1, MIER1, MIF, MINPP1, MLEC, MMP11, MMP2, MOB1A, MOCS2, MOGS, MORF4L2, MOV10, MOXD1, MPI, MRC2, MRI1, MRPL12, MRTO4, MSN, MTA1, MTA2, MTAP, MTHFD1, MTPN, MTREX, MVB12A, MYBBP1A, MYCBP, MYG1, MYH10, MYH9, MYL12B, MYL6, MYLK, MYO1D, MYOD1, NAA10, NAA15, NAA20, NAA25, NACA, NAE1, NAF1, NAGA, NAGK, NAGLU, NAMPT, NANS, NAP1L1, NAP1L4, NAPA, NAPRT, NARS1, NASP, NAXE, NBEA, NCAM1, NCAPD2, NCAPG, NCAPH2, NCBP1, NCDN, NCKAP1, NCR3LG1, NDNF, NDRG1, NDST1, NDST2, NDUFAB1, NECTIN1, NECTIN2, NECTIN3, NEDD4L, NEFL, NEFM, NEK9, NELFA, NELL1, NELL2, NENF, NEO1, NES, NEU1, NFASC, NFYB, NGFR, NGRN, NHERF1, NHLRC3, NHP2, NIBAN2, NICOL1, NID1, NID2, NIF3L1, NIT1, NIT2, NLE1, NLGN1, NLGN2, NLN, NME1, NME2, NME7, NMT1, NOL11, NOLC1, NONO, NOP2, NOP56, NOP58, NOTCH1, NOTCH2, NOTCH3, NPC2, NPEPPS, NPM1, NPM3, NPTX1, NPTX2, NPTXR, NRBP1, NRCAM, NRDC, NRP1, NRP2, NRXN1, NSFL1C, NT5C, NT5C2, NT5DC1, NTN1, NTN4, NUCB1, NUCB2, NUCKS1, NUCLEOLIN, NUDC, NUDCD1, NUDT19, NUDT21, NUDT5, NUDT9, NUMA1, NUP37, NUP43, NUP93, NUSAP1, NUTF2, NXPE3, NYNRIN, OAF, OGA, OGFOD1, OGFR, OGN, OGT, OLA1, OLFML2A, OR1J1, OSBP, OSGEP, OSMR, OSTF1, OSTN, OTUB1, OXSR1, P3H1, P4HA1, P4HB, PA2G4, PABPC1, PABPC4, PABPN1, PACSIN2, PAF1, PAFAH1B1, PAFAH1B2, PAFAH1B3, PAICS, PAIP1, PAK1, PAK2, PAM, PAPLN, PAPOLA, PARK7, PARP1, PARVA, PARVB, PAXX, PBDC1, PBK, PCBD1, PCBP1, PCBP2, PCDH10, PCDH12, PCDH17, PCDH20, PCDH7, PCDH9, PCDHGC3, PCMT1, PCNA, PCOLCE, PCOLCE2, PCSK1N, PCSK5, PCSK6, PCYOX1, PDAP1, PDCD6, PDCD6IP, PDGFC, PDGFD, PDGFRL, PDIA3, PDIA4, PDIA6, PDXK, PDXP, PEA15, PEBP1, PEF1, PEPD, PES1, PFAS, PFDN1, PFDN2, PFDN4, PFDN5, PFDN6, PFKP, PFN1, PFN2, PGAM1, PGD, PGF, PGK1, PGLS, PGM1, PGM2, PGM2L1, PGM3, PGP, PGRMC1, PGRMC2, PHF5A, PHGDH, PIAS1, PICALM, PIR, PITHD1, PITPNA, PITPNB, PKHD1L1, PKM, PLA2G15, PLA2G7, PLAT, PLBD2, PLCB3, PLCG1, PLD3, PLEC, PLIN3, PLOD1, PLOD2, PLOD3, PLPBP, PLS1, PLS3, PLSCR1, PLTP, PLVAP, PLXNA1, PLXNB2, PM20D2, PNISR, PNN, PNP, PNPO, PODXL2, POFUT1, POFUT3, POFUT4, POGLUT2, POGLUT3, POLE3, POLR1C, POLR2C, POLR2D, POLR2E, POLR2G, POLR2H, POLR3D, POMGNT1, POMK, PON2, POSTN, PPA1, PPA2, PPAN, PPAT, PPCS, PPIA, PPIB, PPIC, PPID, PPIE, PPIH, PPM1A, PPM1E, PPM1F, PPM1G, PPM1L, PPME1, PPP1CA, PPP1CB, PPP1CC, PPP1R14B, PPP1R2, PPP1R7, PPP2CA, PPP2CB, PPP2R1A, PPP2R2A, PPP2R5D, PPP3CA, PPP3R1, PPP4C, PPP4R2, PPP4R3A, PPP5C, PPP6C, PPP6R3, PPT1, PPT2, PPWD1, PRC1, PRCP, PRDX1, PRDX2, PRDX3, PRDX4, PRDX6, PREP, PREPL, PRH1, PRKACA, PRKAR1A, PRKAR2A, PRKCSH, PRKDC, PRMT1, PRMT5, PRNP, PROCR, PROS1, PRP4K, PRPF19, PRPF38B, PRPF4, PRPF40A, PRPF8, PRPS1, PRPSAP2, PRR4, PRSS23, PRTG, PSAP, PSAT1, PSIP1, PSMA1, PSMA2, PSMA3, PSMA4, PSMA5, PSMA6, PSMA7, PSMB1, PSMB2, PSMB3, PSMB4, PSMB5, PSMB6, PSMB7, PSMC1, PSMC2, PSMC3, PSMC4, PSMC5, PSMC6, PSMD1, PSMD10, PSMD11, PSMD12, PSMD13, PSMD14, PSMD2, PSMD3, PSMD4, PSMD6, PSMD7, PSMD8, PSMD9, PSME1, PSME2, PSME3, PSMF1, PSMG1, PSMG2, PSPC1, PSPH, PTBP1, PTER, PTGES3, PTGFRN, PTGR1, PTK7, PTMA, PTMS, PTPA, PTPN11, PTPRD, PTPRF, PTPRG, PTPRJ, PTPRK, PTPRS, PTPRU, PTPRZ1, PTS, PTX3, PUDP, PUF60, PURA, PUS7, PVR, PWP1, PXDN, PXYLP1, PYCR3, PYDC1, PYGB, PYGL, PZP, QARS1, QDPR, QPCT, QPCTL, QPRT, QSOX1, QSOX2, RAB10, RAB11B, RAB1B, RAB21, RAB2A, RAB35, RAB5C, RAB7A, RAB8A, RABGGTA, RABGGTB, RABL6, RAC1, RACGAP1, RACK1, RAD21, RAD23A, RAD23B, RAD51AP2, RALA, RAN, RANBP1, RANBP2, RANBP3, RANGAP1, RANGRF, RAP1A, RAP1GDS1, RAP2B, RARS1, RAVER1, RBBP4, RBBP5, RBBP7, RBM10, RBM12B, RBM25, RBM26, RBM39, RBM8A, RBP4, RBPJ, RBX1, RCC1, RCC2, RCN1, RCN2, RCN3, RDX, RECK, RECQL, REXO2, RFNG, RGN, RHOA, RHOB, RHOG, RIDA, RIF1, RILPL1, RMDN1, RMDN3, RNASE4, RNASET2, RNF2, RNF213, RNH1, RNPEP, RO60, ROBO1, ROR1, RP2, RPA1, RPA2, RPA3, RPE, RPIA, RPL10, RPL10A, RPL11, RPL12, RPL13, RPL13A, RPL14, RPL15, RPL17, RPL18, RPL18A, RPL19, RPL21, RPL22, RPL23, RPL27, RPL27A, RPL29, RPL3, RPL30, RPL32, RPL35A, RPL36, RPL38, RPL4, RPL5, RPL6, RPL7, RPL7A, RPL9, RPLP0, RPLP1, RPLP2, RPN2, RPP30, RPRD1A, RPRD1B, RPS10, RPS11, RPS12, RPS13, RPS14, RPS15A, RPS16, RPS17, RPS18, RPS19, RPS2, RPS20, RPS23, RPS24, RPS25, RPS26, RPS27A, RPS3, RPS3A, RPS4X, RPS5, RPS6, RPS7, RPS8, RPS9, RPSA, RPUSD2, RRAS2, RRBP1, RRM1, RRM2, RRM2B, RRP9, RSF1, RSL1D1, RSU1, RTCA, RTCB, RTN3, RTN4RL2, RTRAF, RUVBL1, RUVBL2, RWDD1, RXYLT1, S100A1, S100A11, S100A12, S100A13, S100A7, SAAL1, SAE1, SAFB, SAP30BP, SARNP, SARS1, SART3, SCAMP3, SCG3, SCIN, SCLY, SCPEP1, SCRIB, SCRN1, SCRN3, SDC1, SDC2, SDC4, SDCBP, SDF2L1, SDF4, SDHA, SDK1, SDK2, SEC13, SEC22B, SEC23A, SEC23B, SEC31A, SEC63, SEH1L, SEL1L, SELENBP1, SELENOF, SELENOP, SEMA3A, SEMA3C, SEMA3D, SEMA3E, SEMA3G, SEMA4B, SEMA4C, SEMA4D, SEMA6A, SEMA6D, SEMA7A, SEPHS1, SEPTIN11, SEPTIN2, SEPTIN6, SEPTIN7, SEPTIN9, SERBP1, SERPINB1, SERPINB6, SERPINC1, SERPINE2, SERPINF1, SERPING1, SERPINH1, SERPINI1, SET, SETD7, SEZ6L2, SF1, SF3A1, SF3A2, SF3A3, SF3B1, SF3B2, SF3B3, SF3B4, SF3B5, SF3B6, SFN, SFPQ, SFRP1, SGCE, SGTA, SGTB, SH3BGRL, SHMT1, SHPK, SIAE, SIL1, SIRPA, SKIC8, SKP1, SLC16A1, SLC1A5, SLC29A1, SLC2A1, SLC38A10, SLC38A2, SLC39A10, SLC39A14, SLC3A2, SLC44A1, SLC7A1, SLC7A3, SLIT1, SLIT2, SLITRK3, SLITRK5, SLK, SLTM, SMARCA5, SMARCC1, SMARCC2, SMARCE1, SMC1A, SMC2, SMC3, SMC4, SMOC1, SMPD1, SMPDL3A, SMPDL3B, SMS, SMU1, SMYD5, SNAPIN, SND1, SNRNP200, SNRNP70, SNRPA, SNRPA1, SNRPD1, SNRPD2, SNRPD3, SNRPE, SNRPF, SNRPG, SNU13, SNX2, SNX9, SOD1, SOD2, SON, SORD, SORL1, SORT1, SOX17, SPAG9, SPARC, SPARCL1, SPINT1, SPOCK1, SPOCK3, SPON1, SPR, SPRING1, SPTAN1, SPTBN1, SRI, SRM, SRP14, SRP9, SRPX, SRRM1, SRRM2, SRRT, SRSF1, SRSF10, SRSF11, SRSF2, SRSF3, SRSF7, SSB, SSBP1, SSRP1, ST3GAL1, ST3GAL4, ST3GAL6, ST6GAL1, STAG2, STAMBP, STC1, STC2, STIP1, STMN1, STMN2, STOM, STRAP, STRBP, STRN, STRN3, STUB1, STX7, STXBP3, SUB1, SUCO, SUGT1, SULF2, SULT1E1, SUMF1, SUMF2, SUMO1, SUPT16H, SUPT5H, SUPT6H, SUSD5, SVEP1, SWAP70, SYMPK, SYNCRIP, TACC3, TAGLN2, TALDO1, TARDBP, TARS1, TATDN1, TBCA, TBCB, TBCC, TBL1XR1, TCEA1, TCHH, TCN2, TCOF1, TCP1, TDRD6, TERF2IP, TFG, TFPI, TFRC, TG, TGFB1, TGFB2, TGFB3, TGFBI, TGFBR3, TGOLN2, THBS1, THBS2, THBS4, THOC2, THOP1, THRAP3, THUMPD1, TIAL1, TIE1, TIGAR, TIMM13, TIMM8A, TIMM9, TIMP1, TIMP2, TIPRL, TJP1, TK1, TKFC, TKT, TLN1, TM9SF3, TMED3, TMEFF1, TMEM132A, TMEM25, TMOD3, TMPO, TNC, TNFRSF10B, TNFRSF1A, TNFRSF21, TNPO1, TNPO3, TOLLIP, TOM1, TOM1L1, TOMM20, TOMM70, TOP1, TOP2A, TOP2B, TOR1A, TOR1AIP1, TOR1AIP2, TOR1B, TP53BP1, TP53I3, TPD52, TPD52L1, TPD52L2, TPI1, TPM1, TPM3, TPM4, TPP1, TPP2, TPR, TPST1, TPT1, TRAP1, TRAPPC3, TRHDE, TRIM23, TRIM25, TRIM28, TRIM71, TRIP10, TRIP13, TRMT1, TRMT10A, TSG101, TSKU, TSLIG3A, TSN, TSNAX, TSPAN14, TSPAN4, TSPAN6, TSPAN7, TSPAN9, TSR2, TTC1, TTC36, TTLL12, TTN, TTYH2, TTYH3, TUBA1C, TUBA4A, TUBB, TUBB2B, TUBB4A, TUBB4B, TUBB6, TUBB8, TWF1, TWF2, TWSG1, TXLNA, TXN, TXNDC12, TXNDC16, TXNDC17, TXNDC5, TXNL1, TXNRD1, TYMS, TYRO3, U2AF1, U2AF2, U2SURP, UAP1, UBA1, UBA2, UBA3, UBE2G1, UBE2I, UBE2K, UBE2L3, UBE2N, UBE2O, UBE2S, UBE2Z, UBL7, UBLCP1, UBQLN1, UBR4, UBR7, UBXN7, UCHL1, UCHL3, UCHL5, UFC1, UFL1, UGGT1, UGGT2, UGP2, ULBP2, ULBP3, UNC45A, UNC5B, UNC5C, UPF1, UQCRH, UROD, USO1, USP10, USP13, USP14, USP15, USP39, USP5, USP7, USP9X, UTP25, UXS1, VAC14, VARS1, VASN, VASP, VAT1, VBP1, VCAM1, VCAN, VCL, VCP, VEGFA, VEGFB, VGF, VIM, VIRMA, VNN1, VNN2, VPS13A, VPS25, VPS26A, VPS26B, VPS28, VPS29, VPS35, VPS37B, VPS4A, VPS4B, VTA1, VTN, VWA1, VWF, WARS1, WBP11, WDR1, WDR12, WDR18, WDR26, WDR43, WDR48, WDR5, WDR54, WDR77, WDR82, WFDC2, WIF1, WRAP53, WTAP, XPNPEP1, XPO1, XPO5, XPO7, XPOT, XRCC5, XRCC6, XRN2, XXYLT1, XYLT2, YARS1, YBX1, YBX3, YIPF3, YTHDC1, YWHAB, YWHAE, YWHAG, YWHAH, YWHAQ, YWHAZ, ZC3H15, ZC3H18, ZNF428, ZNRD2, ZPR1, ZRANB2, ZWILCH
